Gene lists read by software from the paper's tables and supplementary files (Rummagene). Names were converted to human gene symbols, whatever the organism studied; row order is not kept.

Genes (13): NLRP5, FBXL13, SMCP, RGSL1, PIWIL3, GBX1, SHCBP1L, TEX101, OPRM1, MEIOB, XKR3, GRID2, NLRP8
Column: jcav11p1985.nxml--Gene
Caption: Table **2**  Associations between 17 candidate SNPs and lung cancer risk in screening and validation datasetsOR (95%CI) cOPRM1GRID2PIWIL3FBXL13SMCPSHCBP1LNLRP5RP11-389E17.1MEIOBRGSL1NLRP8GBX1XKR3TEX101

Paper: PMC7052880
